Source: Rummagene, which extracts columns of genes from supplementary tables. Genes are given as human symbols even where the study used another organism, and not in the table's order.

Genes (7): KLRG1, LILRB1, HAVCR2, KLRK1, KLRC2, NCR3, IL2RB
Column: fimmu-13-1084109.nxml--Receptor
Caption: NK cells tend to express higher inhibitory receptors and to downregulate activation receptors ( **Table 1**)  Alterations of NK cells in CHBNKp30NKG2CNKG2DCD16CD244 (2B4)Tim-3KLRG1CD94 / NKG2AILT2CD122IFN-γTNF-ɑ

Paper: PMC9797727
